Paper: PMC12065805
Source: Rummagene, which extracts columns of genes from supplementary tables. Genes are given as human symbols even where the study used another organism, and not in the table's order.

Column: 41598_2025_99695_MOESM1_ESM.docx-0-System_Name; 41598_2025_99695_MOESM1_ESM.docx-1-System_Name
Genes (19): RPS25 RPS20 RPS24 RPS18 RPS5 RPS26 RPS21 RPS27 RPS23 RPS13 RPS15 RPS28 FAU RPS19 HTR1E RPS17 PSMD1 RPS29 RPS16
